Source: Rummagene, which extracts columns of genes from supplementary tables. Genes are given as human symbols even where the study used another organism, and not in the table's order.

Genes (36): PSORS1C1 TSBP1 MSH5 PSORS1C2 WDR36 GLDC SLC25A46 VWA7 NDFIP1 PLCL1 TNXB DPP4 DDAH2 CAMK4 IRAG1 IL21R MUC22 RNF5 C2 DOCK3 CLEC16A PRUNE1 PRKCQ SLC44A4 C4B BAG6 CGN HSPA1B BTNL2 MICB RAD50 AHI1 TAP1 ZKSCAN3 HLA-DMB KIF3A
Column: Table_6.XLSX-Type_1_genes-Gene_alias
Caption: After removing the repetitions in these two types, 150 shared risk genes were obtained (**Supplementary Data 6**)  Click here for additional data file

Genes (123): D2HGDH HLA-DQB2 ADAD1 CAMK4 PLCL1 FKBPL C4A LINGO4 TLR6 BACH2 PRRC2A CLEC16A HLA-B HLA-DQA1 MUC22 BTNL2 LEMD2 IL2RA MUC21 GSDMB SEMA6C SUOX AGPAT1 AAGAB IL1R1 NOTCH4 SMAD3 SLC9A2 ZGPAT SMARCE1 PSMD4 EMSY TCF19 PRR5L LPP IKZF4 IL18RAP ERBB3 HLA-DMB ITPR3 MICA MRPL9 ATF6B PRRT1 WDR36 TNXB AIF1 MPIG6B PBX2 HLA-DQA2 IL7R STAT6 HLA-DRA DDAH2 PPT2 SLC22A5 RNF5 DXO TSBP1 CYP21A2 BLTP1 HLA-C IL18R1 RPS26 SLC9A4 S100A1 KPRP IL13 BAK1 PGLYRP4 CFB LCE3D HLA-DRB1 C2 HLA-DQB1 GAL3ST2 DIS3L RORC SLC22A4 HSPA4 WHR1 TRIM26 SLC25A46 TAP2 HLA-DRB5 FLG RAD50 GSDMA SKIC2 S100A2 PSORS1C2 IL2 TMEM232 IKZF3 EGFL8 TLR1 HLA-DPA1 CD247 LST1 RTEL1 TNF BRD2 TSLP NELFE BAG6 ARNT TLR10 AGER C6orf47 CCHCR1 ORMDL3 ZBTB12 KIF3A SAPCD1 IL33 GNL1 ZBTB46 IL33R FAM114A1 EHMT2 GPSM3 HSPA1L SPRR2D
Column: Table_6.XLSX-Type_2_genes-Gene_alias
Caption: After removing the repetitions in these two types, 150 shared risk genes were obtained (**Supplementary Data 6**)  Click here for additional data file

Paper: PMC7176997 (part 3 of 3)
